Paper: PMC12781076
Source: Rummagene, which extracts columns of genes from supplementary tables. Genes are given as human symbols even where the study used another organism, and not in the table's order.

Column: ijbsv22p0823s1.pdf-1-Kinase
Genes (35): SLK, MAP3K9, STK26, CAMK2D, MAP3K11, STK3, MAP3K21, TBK1, PRKCG, TTBK2, PRKCA, STK24, PRKCD, PKN1, PRKCB, PRKCE, PRKDC, MAP3K10, PHKG2, NEK2, MTOR, NEK9, PRKCI, DSTYK, MAP4K1, BCKDK, PHKG1, MAP4K5, NEK4, MAP3K19, RAF1, NEK11, PKN2, STK17A, IKBKE

Column: ijbsv22p0823s1.pdf-1-Gene_Name
Genes (39): MAP4K1, ERN2, MAP3K11, DSTYK, PHKG2, TBK1, TTBK2, PRKCD, NEK11, MAP3K21, RAF1, PHKG1, STK3, PRKDC, NEK4, PKN1, MAP3K10, MAP3K12, CAMK2D, NEK9, STK24, STK17A, MAP3K19, SLK, NEK2, PRKCE, STK26, PRKCH, MAP3K9, MAP4K5, IKBKE, PRKCB, PRKCI, PRKCQ, PKN2, MTOR, BCKDK, PRKCG, PRKCA

Column: ijbsv22p0823s1.pdf-2-TAO3
Genes (8): TGFBR2, MAP3K20, EIF2AK1, MAPKAPK3, CHUK, IRAK4, PKN3, BMPR2

Column: ijbsv22p0823s1.pdf-2-TAOK3
Genes (10): PKN3, IRAK4, TGFBR2, CHUK, MAP3K20, PRKCZ, MAPKAPK3, MAP3K14, BMPR2, EIF2AK1
